Source: Rummagene, which extracts columns of genes from supplementary tables. Genes are given as human symbols even where the study used another organism, and not in the table's order.

Genes (13): CD274, FOXP3, FAP, CD68, MPO, CD14, B3GAT1, CR2, CD8A, PECAM1, CD4, CD163, CD38
Column: 432_2026_6586_MOESM1_ESM.docx-0-Antibody

Paper: PMC13774393
